Paper: PMC8921229
Gene lists read by software from the paper's tables and supplementary files (Rummagene). Names were converted to human gene symbols, whatever the organism studied; row order is not kept.

Column: 41420_2022_Article_915.nxml--Gene_name
Caption: and quantified using the 2−ΔΔ (ct) method, and the following primers were used (Table **1**)  Primer sequenceGAPDHGSDMDATF4CHOPXBP-1NLRP3NLRP1NLRP2NLRP12NLRC4tlr2tlr4tlr7tlr9Aim2
Genes (10): ATF4, DDIT3, GAPDH, GSDMD, NLRC4, NLRP1, NLRP12, NLRP2, NLRP3, XBP1
